Paper: PMC4245313
Source: Rummagene, which extracts columns of genes from supplementary tables. Genes are given as human symbols even where the study used another organism, and not in the table's order.

Column: v1.xml-Table_2-Unnamed_1
Genes (21): ABCA7 APOE BIN1 CASS4 CD2AP CD33 CELF1 CLU DSG2 EPHA1 FERMT2 INPP5D MEF2C MS4A6A NME8 PICALM PTK2B SLC2A4 SORL1 TREM2 ZCWPW1
